Paper: PMC11739779
Gene lists read by software from the paper's tables and supplementary files (Rummagene). Names were converted to human gene symbols, whatever the organism studied; row order is not kept.

Column: ccr-24-2983_supplementary_tables_1_suppts1.xlsx-Table_S4-Unnamed_4
Genes (40): NKG7, CITED2, CKLF, TENT5C, TSC22D3, CD52, ETS1, CD63, YPEL5, DDX3X, PIK3R1, GZMH, IL7R, KLRD1, SRSF2, NR4A3, LY6E, HOPX, CD3D, PSME2, FTH1, PTGER4, TUBA1B, RGCC, PLAAT4, CREM, SLC2A3, GZMB, PRELID1, TGFB1, SOCS1, CEMIP2, SH3BGRL3, CCL5, PRF1, PPP1CA, PSMB9, GZMA, GNLY, ZNF331
